Paper: PMC7999915
Source: Rummagene, which extracts columns of genes from supplementary tables. Genes are given as human symbols even where the study used another organism, and not in the table's order.

Column: nutrients-13-00856.nxml--Gene
Caption: glyceraldehyde 3-phosphate dehydrogenase (GAPDH, internal control) expression. The specific primer sequences are listed in **Table 2**  Primer sequences of the genes used for quantitative real-time polymerase chain reactionGAPDHMLXIPLFASNCPT-1αPPARαSREBP-1cCOL4TIMP1LOXCOL1ARG1CCL2CCL4CXCL2TNF- αIL-1βIL-10NLRP3AIM2
Genes (12): AIM2, ARG1, CCL2, CCL4, CXCL2, FASN, GAPDH, IL10, LOX, MLXIPL, NLRP3, TIMP1
